Paper: PMC9653407
Source: Rummagene, which extracts columns of genes from supplementary tables. Genes are given as human symbols even where the study used another organism, and not in the table's order.

Column: 42003_2022_4205_MOESM5_ESM.xlsx-Fig1e-Gene
Caption: https://www.ncbi.nlm.nih.gov/geo/ under accession number GSE181591. Source data for figures is available in Supplementary Data **2**  Supplementary Data 2
Genes (6): ACSBG2 CASP8 CNPY1 IGF1 LMO1 SH3BP2

Column: 42003_2022_4205_MOESM4_ESM.xlsx-NK_cell_gene_signature-Gene_signature_associated_with_Natural_killer_NK_cell-mediated_cancer_cell_lysis_events_and_patient_survival
Caption: associated transcriptomic signatures. We observed ten NK cell killing events across a total of **1**  Supplementary Data 1
Genes (160): ACSBG2 ADAM12 ADAMTSL2 ADCY6 AICDA AKNA AKR1D1 ALKBH4 ANKRD45 APOOL ARL11 AS3MT ASB11 ASB15 ASB4 ASS1 ATG10 AVPR1A BBS5 BNIPL BRD10 CA13 CASP8 CCL16 CD109 CES3 CGNL1 CHRM3 CIITA CLCN5 CLDN16 CLDN18 CLEC4C COMMD10 CPN2 CYP27C1 DPPA4 DZIP3 EIF3J ELAVL2 EXOC3L2 F2RL3 FAM124A FBXL13 FBXO17 FFAR2 FGFR2 FHAD1 FLG2 FLT1 FOXP4 FUT4 GAL3ST4 GCM1 GNAL GPR78 HEATR3 HES2 HHAT HPSE HRH4 HTR1D HUNK HYAL4 IGF1 IL17RA ISY1 KCNH6 KLHL6 KLK8 KPNB1 KSR2 LAMP3 LCMT1 LDB3 LMO1 LMOD3 LRG1 LRRC25 MAGEB10 MANSC1 MAST3 MCCC2 MPL MPV17L MS4A7 MYOZ3 NAIP NMUR1 NOS1 OR7A5 PANK1 PBLD PCYT1B PDE6B PECR PEX26 PEX5L PMS1 PNPLA1 PNPLA3 PPEF1 PROM2 PRPH2 PTAFR PTPRE RASSF6 RASSF8 RGR RND2 RNF157 RNF170 RNF213 SCG3 SCN3B SESN2 SFMBT2 SH3BP2 SHF SIGLEC11 SIRPB2 SIRT5 SLC19A3 SLC27A1 SLC35F1 SLC4A1 SLC6A20 SNAPC3 SNX22 SOCS7 ST6GAL2 STAR STEAP4 SYK SYT11 SYT13 TCTN2 TEP1 TMEM156 TMEM47 TNFSF14 TRIM72 TRPM6 TRPM8 UNKL UTY VIPR2 WDR5B WFDC8 XKR5 ZC3HAV1L ZDHHC15 ZIM3 ZNF426 ZNF552 ZNF619 ZNF620 ZNF667 ZNF747 ZNF773
